Gene lists read by software from the paper's tables and supplementary files (Rummagene). Names were converted to human gene symbols, whatever the organism studied; row order is not kept.

Genes (22): AMOTL2, ARID5B, BTG1, CDC123, CLK3, EGR1, EIF2B1, FBXW2, IP6K2, KHDRBS1, MAFF, MCL1, NAB2, NR4A1, POLR3B, RNF14, RORA, SAT1, SC5D, TXNRD3, ZBTB43, ZNF335
Column: JC-9-10.nxml--Symbol
Caption: the stress response or cell cycle control. The RT-PCR results [Figure 3 and Table **5a**]  Comparison of the effects of digitoxin on selected genes by real-time PCR and microarray analysisGeneDigitoxin treament (6h, 0.1 μg/mL)RT-PCRHSF2ATP1A1ATF3DNAJB4EGR-1INSIG1ATF4PPP1R15ACDKN1AGDF15CDC16HMGCS1Digitoxin treament (24h, 0.1 μg/mL)

Genes (12): ATF3, ATF4, ATP1A1, CDC16, CDKN1A, DNAJB4, EGR1, GDF15, HMGCS1, HSF2, INSIG1, PPP1R15A
Column: JC-9-10.nxml--Unnamed_1

Paper: PMC2997271
